Paper: PMC3303709
Source: Rummagene, which extracts columns of genes from supplementary tables. Genes are given as human symbols even where the study used another organism, and not in the table's order.

Column: BCRI2012-875742.nxml--Unnamed_0
Caption: the formula 2−ΔCt. To highlight the different response to external stimuli the data in **Table 2**  Relative mRNA expression level of different MMPs in cardiac, dermal, and pulmonary human fibroblasts after treatment with 10 ng/mL TNF-α for 24 hours. The mRNA expression was normalized to the housekeeping gene CDKN1b and to the according untreated control using the formula 2−ΔΔCt and is given as x-fold increase. For statistical significance treated and untreated control were compared using Mann-Whitney U testGeneMMP1MMP2MMP3MMP7MMP8MMP9MMP14
Genes (7): MMP1, MMP14, MMP2, MMP3, MMP7, MMP8, MMP9
